Paper: PMC6336867
Source: Rummagene, which extracts columns of genes from supplementary tables. Genes are given as human symbols even where the study used another organism, and not in the table's order.

Column: 41467_2018_8154_MOESM5_ESM.xlsx-Supplementary_Data_2-Supplementary_Data_2_Compiled_list_of_kinases_exhibiting_phosphorylation_and_or_expression_changes_of_1_5_fold_in_either_direction
Caption: selected MCF-10A immortalized mammary epithelial cells expressing a constitutively active version of Src (Src Y5**2**)  Supplementary Data 2
Genes (6): IKBKE, CILK1, DAPK1, EPHB3, SGK1, PKD1

Column: 41467_2018_8154_MOESM5_ESM.xlsx-Supplementary_Data_2-Unnamed_1; 41467_2018_8154_MOESM4_ESM.xlsx-Supplementary_Data_1-Unnamed_3
Caption: selected MCF-10A immortalized mammary epithelial cells expressing a constitutively active version of Src (Src Y5**2**)  Supplementary Data 2
Genes (52): TAOK2, DDR1, CDC42BPG, CAMK2D, CAMK2G, PHKG2, MET, HIPK3, PAK6, RIPK4, MARK2, FER, AXL, EPHA5, MARK3, EPHB4, TNK2, ULK3, MARK1, EPHB3, LCK, FYN, RPS6KA3, MAST4, RPS6KA1, STK3, EPHA2, ABL2, EGFR, TAOK3, SRC, MTOR, ROR1, PTK2, CSNK1G3, TRRAP, LYN, ABL1, STK17A, AKT2, NEK1, RPS6KA2, TEC, NEK4, CSNK1D, CDK6, CSK, MAP4K3, CDK18, MAP4K4, LATS2, PKD1

Column: 41467_2018_8154_MOESM5_ESM.xlsx-Supplementary_Data_2-Unnamed_2
Caption: selected MCF-10A immortalized mammary epithelial cells expressing a constitutively active version of Src (Src Y5**2**)  Supplementary Data 2
Genes (56): RPS6KA1, MARK2, RIPK4, RPS6KA3, SRC, PTK2, LYN, MARK3, TNK2, MARK1, STK3, CSK, DAPK1, MAP4K3, EGFR, ABL2, EPHA5, CILK1, FYN, CAMK2G, SGK1, TAOK2, DDR1, CDK18, ULK3, IKBKE, CDK6, TAOK3, MAP4K4, FER, TRRAP, MET, PAK6, CDC42BPG, AKT2, MAST4, CSNK1D, EPHA2, NEK1, EPHB4, NEK4, CSNK1G3, RPS6KA2, ABL1, PHKG2, LCK, STK17A, TEC, ROR1, CAMK2D, MTOR, PKD1, LATS2, EPHB3, HIPK3, AXL

Column: 41467_2018_8154_MOESM6_ESM.xlsx-Supplementary_Data_3-Unnamed_1
Caption: proliferation in medium containing low serum that lacked EGF (referred to as −EGF) (Fig. **3**)  Supplementary Data 3
Genes (178): SLC9A1, CDK6, CAMK2G, SMG1, CDK5, SIK3, ADCK5, FER, CAV1, EPHB3, PI4K2A, NEK3, PXN, MARK1, SHB, ABL1, KIAA1671, YAP1, STK3, TAOK1, CSNK1G3, LATS1, PI4KA, FGFR3, LCK, CDK16, ARAF, IKBKE, ROCK1, CDK18, CAMKK1, AHNAK, MAP3K3, CLK4, STK10, NEK1, LIMK1, HIPK2, CILK1, STX18, TNIK, EPHB4, TAOK3, PAK6, PLEKHA5, PIK3R1, BMPR2, MAP4K4, CSNK1D, MAP3K4, PRKD1, TMEM106B, PAK5, AKT1, MAST2, TEC, CLK3, EXOC4, EGFR, CHEK1, SAV1, YES1, HNRNPD, MET, STK17A, CSNK2A1, PRKACA, RIPK2, MAP3K6, NEK6, TTK, NEK7, HNRNPH3, RPS6KA3, NEK9, MPZL1, MARK2, NIBAN2, STARD3NL, MAP4K5, TNK2, PRKCQ, MAP3K9, TTN, SIK1, MTOR, SYK, PDE4D, LYN, AKT2, EPHA5, EPHA1, HNRNPC, SHC1, ABL2, GIT1, EPHA7, PDPK1, HNRNPU, ULK3, RPS6KA1, TRRAP, XPO5, DDR1, RPL34, FYN, CHUK, MAPK14, EPHB2, PTPN14, EIF4G2, PRKCD, RPS6KA4, PKN1, PDE8A, COQ8B, HNRNPAB, PKN3, BMP2K, TRIM29, EIF2A, MST1R, PTK2, STK38L, PRKAA1, HNRNPUL2, DSP, ENO1, SAMD4A, MAST4, PRKDC, INCENP, CDK14, PIKFYVE, MAST3, SACK1H, CAMK2D, LIMK2, PRKD2, LATS2, IRS2, PKMYT1, ARHGAP35, NEK4, AXL, SGK1, PTK2B, RPS6KB1, KIAA1217, HSPB1, TAOK2, CSK, CTNND1, RPS6KA2, AURKB, PHKG2, MARK3, CTTN, MELK, PKP4, PDK1, TGFBR1, CDK13, NUAK2, MARK4, EPHA2, MAPK6, MAP3K20, HNRNPUL1, HIPK3, DAPK1, CDK12, PHB1, BRAF, CDH3, MAPK1, CTPS1, EIF2AK1

Column: 41467_2018_8154_MOESM6_ESM.xlsx-Supplementary_Data_3-Unnamed_3
Caption: proliferation in medium containing low serum that lacked EGF (referred to as −EGF) (Fig. **3**)  Supplementary Data 3
Genes (130): DAPK1, MTOR, IRS2, AKT2, MAST2, CDK18, MARK2, CSK, BMP2K, NEK7, IKBKE, NEK6, HIPK2, PRKDC, PHB1, COQ8B, CDK16, ARHGAP35, EPHB4, PAK5, STK10, MARK4, CTPS1, SHC1, STK3, TAOK2, PTK2, SLC9A1, MET, NEK3, FER, KIAA1217, LATS1, PKN1, HNRNPUL2, SHB, PDE4D, TNK2, HNRNPUL1, PIK3R1, HNRNPU, FGFR3, SAV1, DDR1, EPHA7, SIK1, NEK9, MPZL1, PKN3, HNRNPAB, BMPR1A, CLK3, EPHB3, EPHA1, PAK6, HIPK3, SAMD4A, TAOK3, CDK5, PIKFYVE, ADCK5, LATS2, XPO5, CAV1, LIMK1, SIK3, EIF4G2, MELK, CDK13, CILK1, EPHA2, CDK12, MST1R, YAP1, NUAK2, EPHA5, STX18, NEK4, BMPR2, PI4KA, ABL1, MAST3, PKP4, LYN, LCK, ARAF, CHUK, HNRNPD, BRAF, CDK6, PTK2B, AKT1, AURKB, RIPK2, PKD1, PDE8A, SGK1, MARK1, PDPK1, ROCK1, ABL2, ATM, PHKG2, AXL, CLK4, TEC, TNIK, EXOC4, EGFR, LIMK2, NEK1, CDK14, INCENP, EPHB2, TRRAP, SMG1, TTK, GIT1, HSPB1, EIF2A, MAP3K20, TAOK1, MAST4, CHEK1, MARK3, PDK1, PI4K2A, ULK3, HNRNPC, FYN

Column: 41467_2018_8154_MOESM4_ESM.xlsx-Supplementary_Data_1-Unnamed_2
Caption: We selected MCF-**1**  Supplementary Data 1
Genes (42): ULK3, AKT2, RIPK4, EPHA2, STK3, TRRAP, PTK2, MARK1, TAOK3, ABL1, MTOR, NEK4, CDK6, MARK2, TNK2, PAK6, AXL, HIPK3, LATS2, NEK1, FER, CDK18, MAST4, CSK, LCK, MET, PHKG2, EPHB3, CDC42BPG, TAOK2, MARK3, FYN, PTK2B, LYN, ABL2, TEC, EPHA5, EGFR, EPHB4, DDR1, SRC, ROR1

Column: 41467_2018_8154_MOESM8_ESM.xlsx-Supplementary_Data_5-Supplementary_Data_5_Comparison_of_target_dependencies_under_2D_and_3D_growth_conditions
Caption: also screened under 3D conditions, −EGF, with acinar size as an endpoint (Supplementary Data **5**)  Supplementary Data 5
Genes (62): MAST3, SHC1, PRKD1, CDK12, PTPN14, PTK2, CSNK1D, BMPR2, CAMK2G, LIMK2, CAMK2D, DSP, TRRAP, EIF2AK1, MARK4, LIMK1, STK10, CSNK1G3, BRAF, EPHA2, MST1R, SIK1, EPHA5, SYK, EPHB2, MAP3K6, RPS6KA4, AKT2, NEK1, MAPK1, ADCK5, SGK1, CDK6, CHEK1, IKBKE, PTK2B, LATS2, MAPK14, SIK3, CILK1, HIPK3, RPS6KA1, PDPK1, AKT1, FER, PAK5, NEK7, CHUK, SMG1, DAPK1, PRKCQ, HNRNPH3, CDK5, PDE4D, CLK3, ABL2, AURKB, DDR1, LATS1, RPL34, BMPR1A, TNK2

Column: 41467_2018_8154_MOESM7_ESM.xlsx-Supplementary_Data_4-Supplementary_Data_4_Impact_of_kinase_knockdown_on_cell_viability_under_2D_monolayer_conditions
Caption: types were utilized in 2D screens with cell viability as an endpoint (Supplementary Data **4**)  Supplementary Data 4
Genes (181): MAST2, RPS6KA3, DDR1, ULK3, EPHA5, XPO5, TTN, IRS2, TRIM29, EXOC4, LYN, NIBAN2, SGK1, HNRNPUL2, PKN1, NEK7, PIK3R1, EPHA1, MAP3K6, PDK1, RPS6KA2, CDK18, PHKG2, EPHB2, PTK2B, CSK, ARAF, TRRAP, TNIK, NEK9, EIF2AK1, YAP1, PDPK1, PAK5, TAOK3, COQ8B, PKN3, HNRNPD, CAMK2G, MAP3K4, STK17A, NUAK2, PI4K2A, MPZL1, PTPN14, SYK, CDK16, EGFR, MAPK1, GIT1, CDH3, CSNK2A1, PRKCQ, SACK1H, SAMD4A, TNK2, AURKB, FGFR3, MAPK14, MAP3K9, CLK3, MAPK6, CDK5, CDK14, MAP3K3, PXN, CSNK1D, CDK6, CLK4, STK38L, PLEKHA5, CTPS1, DAPK1, MARK4, RPS6KB1, FER, PKP4, ABL1, CTNND1, CSNK1G3, MAST4, TAOK1, SLC9A1, MST1R, TMEM106B, CAV1, EIF2A, NEK4, RIPK2, CAMKK1, AKT2, ROCK1, STK3, PRKACA, HIPK3, SIK3, LIMK1, PRKD1, HNRNPH3, MAP2K2, TGFBR1, PAK6, SHC1, INCENP, ATM, MAP4K5, EIF4G2, LATS2, LCK, STK10, MTOR, CHEK1, SMG1, MELK, PRKD2, HNRNPU, KIAA1217, MARK3, CDK13, AKT1, DSP, TTK, NEK6, STX18, MAP4K4, PRKAA1, MAST3, FYN, YES1, EPHB3, MAP3K20, CHUK, AXL, EPHA7, EPHB4, MARK1, PRKCD, HNRNPUL1, PDE8A, RPS6KA4, ADCK5, NEK3, BMP2K, PIKFYVE, CDK12, SIK1, RPL34, HIPK2, LIMK2, STARD3NL, BRAF, PDE4D, TAOK2, TEC, AHNAK, CILK1, SAV1, KIAA1671, BMPR1A, MARK2, MET, ARHGAP35, HNRNPAB, ABL2, CAMK2D, NEK1, ENO1, PRKDC, RPS6KA1, HNRNPC, PTK2, PI4KA, PKMYT1, IKBKE, HSPB1, PHB1, LATS1, EPHA2, CTTN, SHB, BMPR2

Column: 41467_2018_Article_8154.nxml--Kinase
Caption: assay for Src-induced transformation (Figs 3b and 4a). In the primary screen, knockdown of 6**1**  Validated targets from the functional screenAGCCAMKTKAtypicalOtherSTETKL
Genes (9): SGK1, MAP4K5, MAP3K6, LIMK2, NEK7, NEK1, SMG1, DAPK1, SIK3
